Paper: PMC5216741
Gene lists read by software from the paper's tables and supplementary files (Rummagene). Names were converted to human gene symbols, whatever the organism studied; row order is not kept.

Column: oncotarget-07-45547.nxml--Gene
Caption: To understand possible signaling pathways underlying miR-**1**  Proteins differentially expressed in miR-1291-expressing and control PANC-1 cells, which were identified by 2D-DIGE, MALDI-TOF and MS/MS proteomic profiling studyAGR2ASS1ASF1OATKRT8PCK2ECHS1PSAT1DLATPRDX3CRIP2PCNAFSCN1HSP47P4HBERP29TPI1PRDX4IDH3BSOD2NAMPTCTSDCRABP2CFL1EEF2MAGOHUGDHS100A13DSTNKRT19
Genes (29): AGR2, ASS1, CFL1, CRABP2, CRIP2, CTSD, DLAT, DSTN, ECHS1, EEF2, ERP29, FSCN1, IDH3B, KRT19, KRT8, MAGOH, NAMPT, OAT, P4HB, PCK2, PCNA, PRDX3, PRDX4, PSAT1, S100A13, SERPINH1, SOD2, TPI1, UGDH
